Gene lists read by software from the paper's tables and supplementary files (Rummagene). Names were converted to human gene symbols, whatever the organism studied; row order is not kept.

Genes (591): NOP56, CYLD, ARHGEF2, LATS1, TRIB3, PSKH2, AURKB, SMAD2, SH2D3C, KIT, CDC27, TRIM3, ABCB5, TBK1, GRK4, GSDMC, RIMS1, SLC11A2, SNW1, AKAP9, SHOC1, CDH1, SNAP23, TTPAL, BMP2K, DKC1, CSRNP1, PAK3, PNCK, RPP25L, BRIX1, NF1, PROM1, RPS6KA1, RPS6KL1, TSSK6, DYRK4, AXL, ARF4, ANXA6, EFNB2, IL1RAP, HOXB5, MPDZ, WDR83, GRAP2, ARID1B, CHKB, NDUFA9, TRIM39, STT3A, CHN1, ANAPC4, RPS6KB2, PTPRF, JAK1, IGF1R, PKN2, CNOT1, GMPPB, TGFA, UBE2I, AKT3, EMID1, DCAF1, MAPKAPK3, CLCN1, NUP205, ZGPAT, SH2D3A, ARL4A, VNN1, WDR37, THOC1, DGKG, EIF3G, SPATA17, SH3PXD2B, MSH5, VRK1, MAPK14, IARS2, PSMD14, ZNF584, MATK, MAP3K5, LCE5A, WHR1, NUAK1, PHF7, NME6, CIT, INPP5D, NAV3, FGFR2, MLH1, ALPK1, RAC1, NR5A1, CALR, ASCL2, USP6, MTX2, MST1R, TTC21B, BUB1B, MNDA, CDK11B, MAPKAP1, MAP3K1, FNDC9, CACNA2D2, DIXDC1, STAT3, PIP4K2A, BTK, DNM3, PPP1R8, NOTCH2, FLT3LG, GRB7, GRK6, DHRS7C, PRKAR2B, IARS1, MLF2, RPA1, MID1, GAK, CTNNB1, DLG4, ALKBH3, ARPC2, DUSP4, KDM2A, WDR36, ACSM4, UBE2M, PSMB5, SDCCAG8, PLCB2, OIP5, SERPINB5, PRKCZ, PTEN, UBA1, CCIN, POGLUT2, ZC3H18, PCK1, FIGN, F2RL3, NEK1, CDKN2C, HNRNPC, CNP, ADGRG1, ANXA5, GON4L, GDF10, CDK6, DOCK4, RPS6KB1, KIF2C, COPS4, RAD51, SYT16, ATR, NFATC1, PCLAF, RAPGEF1, UBE2R2, MRPL30, PSMA5, CCDC112, IREB2, EIF3A, ESS2, WNT5A, RPGRIP1, PIK3R2, RPA2, TBCD, CAMK1, ELP1, EPHB4, KRT32, BRD2, ILK, HIGD2A, CALM2, ANAPC1, PLA2G2A, FN3K, COPS5, CHEK1, XPO1, WWC1, FRMPD1, TMED10, COQ8B, PMS1, HCK, ELAC2, DCN, POLR3F, MADD, CTTNBP2, HSD3B7, HIPK2, SPTBN5, MAPKAPK5, FCGR1A, CREG1, HSPD1, HSPB8, FBXO36, CD59, COPS2, ERBB4, ACTR2, UQCR10, TOMM20, VHL, PRKCD, TSC1, PKN3, ERH, CATSPER1, SHC1, DDR2, BMPR2, FANCA, VAV3, TSSK2, CDK13, PKD2, FASTK, SKP2, ERN1, PANK2, ULK2, MRPL49, CDC7, TUBGCP4, CDH5, PKLR, HCAR1, CDKL3, KMT2A, ARF5, RXRB, WEE1, NLK, EFCAB12, PARP1, GRK1, KLF10, TYRO3, C6, PSMB6, RLF, TCAF2, ACP4, CCT2, SOS2, KARS1, STK17A, EGFR, RPF1, MATN2, MLH3, ADAMTSL5, RRP9, EGLN3, ITPK1, MSH6, POLA1, LRRC32, PSEN1, DAG1, EPHA5, PLSCR1, GSPT1, PIN1, UBTF, DDX43, TRIM44, DUSP6, IBTK, NAA10, FLT1, MAP3K11, MSH2, PPARA, MCPH1, WFDC12, MYLIP, CMPK1, C12orf56, FOXR1, GZMB, CCND1, ADK, EIF3C, KCMF1, TSPAN15, TWIST1, CXCL12, ABL1, TPP2, GCM2, BMPR1B, FEN1, ITK, RNF40, WWP2, DGKA, CTNS, AKIP1, RHBDL2, USP30, NR1I2, DYRK1B, HIPK1, ZC3H10, GATA6, KRAS, FXN, RET, MYC, DCAF13, NUAK2, TP53, VRK3, TEC, GRK3, COPS8, CAMK2G, CA12, MAPK8IP1, PINK1, NEDD9, CAMK4, DCLK2, HSPA14, NOP10, PANK4, TIMM22, CDKN1C, DNTTIP1, METAP2, ITM2A, KLHL25, PSMD12, IPMK, DAPK2, OR4K1, DIDO1, CCNA2, TRIM36, EIF2AK2, AKT2, UBAC2, GATAD2A, FBXL20, SEC14L3, PXK, NOL3, A2M, PTCH2, OSBPL9, LSM5, ARPC3, NME7, PPIA, RB1, CIB3, EXOSC10, RRS1, FHIP1B, DGKE, NOL8, DGKK, CYP11B1, CXCL16, HSDL2, PIM2, FLNA, CCDC120, EPRS1, TEAD2, BUB1, INSRR, SGK2, HSPA9, PASK, FBXW7, PIK3R1, CPNE1, CDK8, CSNK1E, CDH3, OR2H2, MKNK2, NUCLEOLIN, KALRN, RSBN1, NOTCH1, GPSM2, CCDC171, DYSF, FLRT2, CALM1, UBE2D1, EPHA3, SPACA7, SHCBP1L, PANK3, ASB16, POLR3B, DLG1, CDK2, TGIF2, GATM, RPS6KA5, VMP1, MAPK15, TSSK1B, RELN, TMEM177, AURKC, HOXD1, NCAPD2, CBLC, COX4I2, GNL3L, CNOT9, MAP4K1, ZC3HAV1L, CDK4, LRRC10, CAMK2D, SYPL2, GLI3, ALKBH7, POLG, CRNKL1, EEF1A1, KCTD12, CTNNAL1, ZMAT1, PAK1, SNAI2, SPAST, PRKG1, NQO2, EPHA1, ZC3H15, KPRP, UHRF2, NAA15, BRCA2, NADK, ZC3H13, TAF1L, SYT5, RPF2, USP9Y, LTK, MAP2K5, CDCA8, UBE3B, ACVRL1, AK2, TK2, PARP12, MAPK1, HELQ, SNRPN, STK35, ZNF260, DHX38, URI1, NEK11, POLB, SYTL2, BCAR1, BFSP1, PTPN1, ZBTB5, RFX4, NAGS, STK4, RBKS, RNASEL, NXF1, PRKACB, RAF1, BCR, DCTN4, ACVR2A, RCHY1, ADAM22, PRKRA, CDC73, MOB3A, ERBB3, DYNLL2, HMGN2, ADCY8, BRAF, EIF4A3, FEZ2, ENPP4, NDC1, CRNN, NR1I3, SAE1, PPARD, CDK5R2, DSTYK, KCNH7, KDM3B, RACK1, CERT1, SNX2, LCK, RAD54B, EPHA6, PNPLA4, MVP, MAPKBP1, TMEM248, CARM1, PON2, MAP3K8, INPPL1, CDKN2D, STK39, HSPA5, SPTY2D1, MAP3K19, CAMK2B, SLITRK2, CDC16, EXOSC4, FER, NMNAT1, CLK3, FBL, GRIP2, PPP2R5A, MAPK9, EDA2R, PRKCSH, HIPK3, CSNK1A1L, RGCC, NUP93, PLK1, MAP2K4, CDK7, PRKCE, MIS18A, RTN2, STK25, FREM1, PPP1R14D, TRPV5, RGP1, TBL1Y, PIP4K2C, KNL1, NAE1, REL, ENPP5, SYT17, NME3, MSMO1, BRCA1, HSD3B2, SUV39H2, TIAM1, DUSP7, RASA3, PLCZ1, POLM, SRC, HUNK, HUWE1
Column: mmc3.xls-工作表1-gene
Caption: Supplementary Dataset S1

Genes (34): ADCY8, AKT2, ABCB5, A2M, COQ8B, ATR, NAE1, AK2, ACTR2, ADK, ARPC2, ALKBH7, ANAPC1, ADAMTSL5, ARID1B, ASB16, NAA10, AURKC, ACVRL1, AKAP9, ADAM22, AXL, ARHGEF2, ALKBH3, ACSM4, ACVR2A, ANXA5, ALPK1, ACP4, ARPC3, GRK3, AKT3, ARL4A, ANAPC4
Column: mmc2.doc-0-Gene_2
Caption: Supplementary Tables

Genes (31): URI1, BMP2K, BRIX1, BFSP1, RGCC, BTK, BUB1B, BMPR1B, RPP25L, C6, BRAF, RPF2, EFCAB12, SHCBP1L, BMPR2, AKIP1, BRCA1, TTPAL, CCDC171, BRD2, BCR, BUB1, RPF1, TMEM248, SPACA7, FNDC9, C12orf56, FHIP1B, CSRNP1, MIS18A, SHOC1
Column: mmc2.doc-0-Gene_2_1
Caption: Supplementary Tables

Genes (34): CACNA2D2, CDKL3, CCIN, CATSPER1, CDK8, CDC7, CDK11B, CAMK4, CALM1, CAMK1, CDK2, CDK6, CDH5, CAMK2D, CDC73, CDC27, CDK4, CAMK2B, CDCA8, CCDC112, CALR, CCDC120, CDH1, CALM2, KNL1, CCNA2, CA12, CARM1, CDK13, CDK5R2, CCT2, CDC16, CDK7, CAMK2G
Column: mmc2.doc-0-Gene_2_2
Caption: Supplementary Tables

Genes (33): COPS2, CYP11B1, CNOT1, DAPK2, CIB3, COPS4, CHEK1, COPS5, CDKN1C, CRNN, CSNK1A1L, CPNE1, COPS8, CMPK1, CREG1, CLCN1, CYLD, CRNKL1, CDKN2C, CTNS, CDKN2D, CHKB, DAG1, CLK3, COX4I2, CSNK1E, CIT, CTNNAL1, CTTNBP2, CNP, CERT1, CHN1, CXCL16
Column: mmc2.doc-1-Gene_2
Caption: Supplementary Tables

Genes (34): EFNB2, DKC1, DGKE, DHX38, DGKA, EIF2AK2, EPHA1, ELAC2, EDA2R, EGLN3, DGKG, ESS2, DCTN4, DNM3, EIF4A3, DDX43, EIF3G, DYSF, ENPP4, DHRS7C, ENPP5, DYRK4, DIDO1, DNTTIP1, DYNLL2, EMID1, EIF3A, DCLK2, DLG1, DGKK, DYRK1B, DOCK4, EIF3C, EEF1A1
Column: mmc2.doc-1-Gene_2_1
Caption: Supplementary Tables

Genes (30): EPHA3, EXOSC4, FEZ2, FCGR1A, FBXL20, FBL, EPRS1, ERBB3, F2RL3, EPHA6, EXOSC10, FOXR1, ERN1, TCAF2, ERBB4, KDM2A, FRMPD1, FANCA, FIGN, FASTK, FREM1, FBXO36, FXN, EPHB4, FLT3LG, FN3K, FLRT2, FBXW7, ERH, FGFR2
Column: mmc2.doc-1-Gene_2_2
Caption: Supplementary Tables

Genes (35): GCM2, GRK1, GMPPB, GSPT1, GRAP2, GATAD2A, GRIP2, HOXB5, GNL3L, HSPA9, ADGRG1, GAK, RACK1, HSDL2, HSD3B7, HSPA5, HIGD2A, GZMB, HOXD1, GRK4, HCAR1, GLI3, GON4L, HCK, HMGN2, GPSM2, HNRNPC, HIPK1, HSD3B2, GATA6, GDF10, HIPK3, HIPK2, GRK6, HSPA14
Column: mmc2.doc-2-Gene_2
Caption: Supplementary Tables

Genes (32): IGF1R, HUWE1, ITM2A, KCNH7, IARS2, PCLAF, KLHL25, KALRN, INPP5D, IPMK, KARS1, IBTK, INSRR, KPRP, POGLUT2, KCTD12, KDM3B, ITK, IARS1, HUNK, IL1RAP, ILK, JAK1, ELP1, RGP1, KIT, KCMF1, HSPB8, IREB2, ITPK1, HSPD1, KIF2C
Column: mmc2.doc-2-Gene_2_1
Caption: Supplementary Tables

Genes (29): MAP3K5, MOB3A, MLH3, MCPH1, MAP2K4, MAPKAP1, MAPK14, MAP3K11, MLF2, MAP4K1, MAP2K5, MAPK8IP1, MID1, MAPKBP1, MNDA, LRRC32, GSDMC, MAPK15, LSM5, MKNK2, MADD, LRRC10, MATN2, METAP2, MAPKAPK5, MAPK9, MAPKAPK3, KMT2A, MAP3K8
Column: mmc2.doc-3-Gene_2
Caption: Supplementary Tables

Genes (31): MRPL49, NUCLEOLIN, MVP, NEK11, NAGS, NAV3, NQO2, MPDZ, NDUFA9, MYLIP, NEK1, NME6, NMNAT1, NOL3, MST1R, MRPL30, NOL8, MTX2, NME3, MSH5, NOP10, NOP56, WDR83, MSH2, NR1I2, NME7, NCAPD2, NAA15, NLK, NADK, NF1
Column: mmc2.doc-3-Gene_2_1
Caption: Supplementary Tables

Genes (33): PANK3, NXF1, OSBPL9, PIM2, PKLR, PLCZ1, OR4K1, NUAK2, OIP5, NUP205, NR5A1, PANK4, PIP4K2C, PAK1, PIN1, PKN2, PCK1, NUP93, PANK2, PIK3R2, PARP12, PINK1, NR1I3, OR2H2, PLCB2, PKN3, PIP4K2A, PLA2G2A, PLK1, NUAK1, PKD2, PHF7, PASK
Column: mmc2.doc-3-Gene_2_2
Caption: Supplementary Tables

Genes (34): PRKCSH, PRKG1, PSMD12, REL, PPP1R14D, RCHY1, PSMD14, POLA1, PNPLA4, RET, PSMB5, PPP2R5A, PPARD, PTCH2, PTPN1, PXK, PROM1, PSMA5, PSKH2, PMS1, PSMB6, PRKAR2B, RAF1, POLR3B, POLR3F, RBKS, PSEN1, POLM, PON2, PNCK, PPP1R8, PRKRA, RELN, PPARA
Column: mmc2.doc-4-Gene_2
Caption: Supplementary Tables

Genes (34): CNOT9, SH3PXD2B, SNAI2, RNASEL, RPS6KL1, SLITRK2, RLF, RNF40, RPGRIP1, RPA2, RTN2, SAE1, RPS6KA1, DSTYK, SLC11A2, SH2D3A, SNW1, RIMS1, SERPINB5, RRS1, RPS6KB2, SNAP23, SNX2, RFX4, RXRB, RSBN1, RRP9, RPS6KB1, SKP2, SNRPN, SDCCAG8, SEC14L3, RHBDL2, RPA1
Column: mmc2.doc-4-Gene_2_1
Caption: Supplementary Tables

Genes (34): SPATA17, TEAD2, TMED10, SUV39H2, TBCD, SPTY2D1, SRC, STK25, TEC, SYT17, WHR1, TK2, TIMM22, STK35, THOC1, STK39, TGFA, TOMM20, VMP1, TIAM1, STK4, SYT5, STT3A, NDC1, TBK1, TAF1L, SPAST, SYPL2, STK17A, SYT16, TGIF2, SPTBN5, SYTL2, TMEM177
Column: mmc2.doc-4-Gene_2_2
Caption: Supplementary Tables

Genes (35): ULK2, UBE2R2, TTC21B, UBTF, TSSK2, UBE2M, VRK3, TUBGCP4, UQCR10, UBA1, TRIM44, UBE2I, VNN1, USP9Y, TYRO3, TRIM39, TPP2, UHRF2, TRPV5, TSPAN15, TSSK6, TSC1, USP30, VHL, TRIM3, USP6, TWIST1, DCAF1, VRK1, TRIM36, UBE2D1, TRIB3, TSSK1B, UBE3B, UBAC2
Column: mmc2.doc-5-Gene_2
Caption: Supplementary Tables

Genes (13): NOTCH1, MSH2, FEN1, ABL1, FLT1, CSNK1E, BCR, MYC, KRAS, PINK1, MLH1, BRCA1, BRCA2
Column: mmc2.doc-5-Gene_1_1
Caption: Supplementary Tables

Genes (30): ZC3HAV1L, ZMAT1, MAP3K19, DCAF13, WWC1, POLG, EGFR, WWP2, ZBTB5, WFDC12, PARP1, POLB, WDR37, NFATC1, MLH1, ZC3H18, ZC3H15, ZC3H10, ZC3H13, CTNNB1, ZNF260, WDR36, MSH6, ZNF584, WNT5A, ZGPAT, AURKB, RAD54B, WEE1, XPO1
Column: mmc2.doc-5-Gene_2_1
Caption: Supplementary Tables

Genes (6): RB1, RAD51, POLG, PTEN, TP53, EGFR
Column: mmc2.doc-5-Gene_1_2
Caption: Supplementary Tables

Genes (35): HELQ, CDH3, ARF5, GRB7, PARP1, DDR2, DUSP7, FGFR2, BCAR1, ANXA6, PAK3, DUSP6, FLNA, HSPA9, AKT2, FER, DUSP4, DIXDC1, SGK2, ARF4, CD59, CXCL12, INPPL1, ERBB3, DLG4, SKP2, ABL1, EPHA5, GATM, ASCL2, MLH1, CCND1, DCN, CBLC, CALM1
Column: mmc2.doc-5-Gene_2_2
Caption: Supplementary Tables

Genes (31): TBL1Y, RAC1, NEDD9, RAPGEF1, SMAD2, MATK, PIK3R1, PTPRF, MAP3K1, RPS6KA5, NOTCH2, PRKACB, PIN1, PPIA, KLF10, RET, PLSCR1, PRKCE, PKN2, LTK, PRKCZ, SOS2, PRKCD, SHC1, VAV3, RASA3, MSMO1, STAT3, MAPK1, PIK3R2, SH2D3C
Column: mmc2.doc-6-Gene_2
Caption: Supplementary Tables

Genes (17): SKP2, RB1, MSH2, CTNNB1, WNT5A, BCR, TP53, PARP1, AURKB, ABL1, SGK2, BRCA2, CSNK1E, RAD54B, BRCA1, MYC, POLB
Column: mmc2.doc-8-Protein_Name
Caption: Supplementary Tables

Paper: PMC4198690
